Paper: PMC2703821
Source: Rummagene, which extracts columns of genes from supplementary tables. Genes are given as human symbols even where the study used another organism, and not in the table's order.

Column: v1.xml-Table_4-Biomarker; v1.xml-Table_4-Comparison
Genes (5): GATA4 RASSF1 SOCS1 TFPI2 WIF1
